Paper: PMC7444499
Source: Rummagene, which extracts columns of genes from supplementary tables. Genes are given as human symbols even where the study used another organism, and not in the table's order.

Column: pgen.1008691.s012.docx-0-Antigen
Caption: the available DNA from family members (family UNC-1095). The primers used are listed in **S5 Table**  Primers used in this study.(DOCX)  Click here for additional data file
Genes (5): DNALI1, CFAP57, RSPH1, DNAI1, WDR49

Column: pgen.1008691.s012.docx-1-Antigen
Caption: the available DNA from family members (family UNC-1095). The primers used are listed in **S5 Table**  Primers used in this study.(DOCX)  Click here for additional data file
Genes (5): WDR49, ZMYND12, LRRC74A, TTC29, EEF1A1

Column: pgen.1008691.s008.docx-0-Gene
Caption: the significance of variants from n = 1 cases of rare genetic disease [54] (**S1 Table**)  List of the top 10 genes identified in the proband using PSAP analysis.(DOCX)  Click here for additional data file
Genes (9): ETS1, CCDC74B, TEX15, TMOD4, CTU2, GUCY2F, CD2, HSD3B1, CEND1
